Paper: PMC13614960
Source: Rummagene, which extracts columns of genes from supplementary tables. Genes are given as human symbols even where the study used another organism, and not in the table's order.

Column: v1.xml-Table_1-Gene_name
Genes (10): AVPR2, IDH1, DNM1, AIF1, TRAF3IP2, IDH2, FIS1, ACSL1, OGDH, CYC1
